Paper: PMC8641522
Source: Rummagene, which extracts columns of genes from supplementary tables. Genes are given as human symbols even where the study used another organism, and not in the table's order.

Column: AMS-17-6-108673.nxml--Gene_ID
Caption: the ceRNA mechanism. The potential targets were predicted by starBase (http://starbase.sysu.edu.cn/) and shown in **Table II**  The predicted ceRNAs of SNHG20DDX17CLCN6SPECC1PSEN1LSM11KANSL1ZNF276KIF21BDPYSL5GAPDHP44SNPHNR1D1PPIAP40AC242426.1LINC01285
Genes (11): CLCN6, DDX17, DPYSL5, KANSL1, KIF21B, LSM11, NR1D1, PSEN1, SNPH, SPECC1, ZNF276

Column: AMS-17-6-108673.nxml--Gene_name
Genes (12): CLCN6, DDX17, DPYSL5, KANSL1, KIF21B, LSM11, NR1D1, PPIAP40, PSEN1, SNPH, SPECC1, ZNF276
